Paper: PMC12881650
Source: Rummagene, which extracts columns of genes from supplementary tables. Genes are given as human symbols even where the study used another organism, and not in the table's order.

Column: 41598_2026_36076_MOESM1_ESM.pdf-1-CSRGs
Genes (21): CDK2, EZH2, E2F1, LMNA, MAPK14, CDKN1A, ID1, CDK4, TP53, CDK6, RB1, TERF2, CDKN1B, CDKN2A, PML, SIRT6, BMI1, ATM, RSL1D1, TERT, SIRT1

Column: 41598_2026_36076_MOESM1_ESM.pdf-1-CSRGs_1
Genes (21): WRN, YPEL3, IL6, JUN, POT1, PTEN, MAPK1, MDM2, NUAK1, LMNB1, NFKB1, PHB1, SP1, IGFBP7, HMGA2, CGAS, H2AX, UBN1, TBX2, MAPK3, TBX3

Column: 41598_2026_36076_MOESM1_ESM.pdf-1-CSRGs_2
Genes (21): MAPK8, RELA, ZNF277, IL1A, ZKSCAN3, CSNK2A1, KDM6B, MAPK10, MYC, CDKN2B, CAV1, FOS, H1-4, TERF1, IFI16, STAT3, HRAS, CCNA2, CXCL8, HIRA, MTOR

Column: 41598_2026_36076_MOESM1_ESM.pdf-2-Symbol
Genes (5): STAT3, ID1, ZNF277, CDKN2B, TERF2
